Paper: PMC12474914
Gene lists read by software from the paper's tables and supplementary files (Rummagene). Names were converted to human gene symbols, whatever the organism studied; row order is not kept.

Column: 41598_2025_Article_18547.nxml-Table_5-Proteins; 41598_2025_Article_18547.nxml-Table_8-Proteins
Genes (12): AKT1, FLT3, KIT, MAPK1, MPO, PIK3CA, PIK3CB, PIK3CD, PIK3R1, PIM1, PIM2, STAT3
